Paper: PMC12355224 (part 2 of 2)
Source: Rummagene, which extracts columns of genes from supplementary tables. Genes are given as human symbols even where the study used another organism, and not in the table's order.

Column: Table5.xlsx-Pre_vs_Post_Protein-variables; Table5.xlsx-LUAD_vs_LUSC_Protein-variables
Genes (1414): GSTP1 MPP1 C1QBP RPL35A EIF5A SEC22B EIF3I AK4 PFDN1 ITGA6 TXNDC12 HNRNPR ITGA1 DBN1 MRC1 RPL29 AP2B1 FNBP1 RPS25 ARPC3 GRK2 ATP6V0D1 SORL1 HLA-DRB1 PDGFRB CYFIP2 GPLD1 FCN2 ITGB3 FCGBP G3BP1 AZGP1 KNG1 NUMA1 EEF1B2 OXCT1 IL6ST DPP3 ERBIN MUC2 HSPA5 STK10 RPL27A PSMB10 ARPC1B SERPINB8 MAT2A PTGDS FLOT2 SFXN1 GCN1 VPS45 GDI2 DCTN1 YWHAE PPP2R1A EFEMP1 RPL27 APOL1 CTSW RPL37A PPP3R1 MCM6 SNAPIN PRDX1 AXL C2 PGLYRP2 COLEC10 ATP2B4 PEBP1 ABCF1 LASP1 MAP2K1 CAND1 PRDX3 SHBG WAS YWHAB ARHGAP9 RPL23 HNRNPA0 GNB2 GLUD1 ANXA11 F11R MFGE8 HBG1 INS RRAS2 PDCD6IP PRKCSH RPL22 PDIA4 A1BG GPX4 SACM1L PGAM5 GNA13 F11 ARL6IP5 TCIRG1 CCT3 DDX3X FCN3 SF3B3 SNRNP200 TMOD3 CAP1 CCT8 PA2G4 HP1BP3 ACSL4 PDIA6 RPS27A BRK1 VASP COX5B CLTC C9 LRRC57 HLA-DRB5 ROCK1 PPP1R16B CTPS1 DCTN2 KIR2DS2 SDC4 PAFAH1B1 LAMTOR1 CHMP1A IPO7 AOC3 BLMH NUDC GP5 ATP6V1E1 PTPA RPL12 HNRNPA2B1 GANAB VAT1 S100A11 USP14 LUM ACTN4 CFP CD38 HNRNPC CRYZ PAK2 EEF1D LDHB RHOA THBS4 SELL BAG6 POTEJ GPR171 SRGAP2 FN1 TXNL1 ENOPH1 ITGAM PPIB EFHD2 VPS35 STUB1 RAB14 ITIH3 AARS1 ACTR2 C1QB IL2RB RPS27 TMSB10 CDHR2 ABHD14B KPNB1 CLASP2 PGK1 MASP1 CFHR1 AP1B1 PRKAG1 GPS1 CYTH1 SND1 VCP EML2 CDC5L ILK ARL8A ALDOC CD226 INPP5D SMPDL3A VPS4B LIMS1 HLA-DPA1 APOA5 TRIR RPS9 CYCS PLXDC2 BSG GFUS SAA4 CANX DOCK8 ZDHHC20 CLIC4 BTD RPS28 TTR UBA6 MPO TNFRSF18 LAMP1 EPB41 ACLY ANXA1 EHD4 TMED9 PTPN6 F5 XPO7 C4BPA YWHAZ HBA1 CACNA2D1 PROCR VTN ATP5PO A2M ANP32A MAN2B1 RPS10 VWF RPS3 SF3A1 ATP5PD RAB27A CPD ARCN1 STOM SLC1A5 STXBP2 MICAL1 PPP1R7 GNAQ ADSS2 COPB2 BIN1 TXNDC5 GUSB UBA1 PYCARD RPL10A SEPTIN7 RPL14 RASAL3 ARF4 SNX3 TMEM123 RPS14 GC UBE2V1 GMPPA GALM CFI SRP9 F7 HSPB1 SLAMF6 DCK HARS1 GBP5 TLN1 COL1A1 PSME1 KIT GNPDA1 CAPN1 IARS1 UFC1 CAT IGFLR1 HBB NFKB2 KRT10 GSDMD SMC1A SAA1 LGALS1 HABP2 APRT AP2S1 TRIM25 OTUB1 SERPING1 PLD3 ALDOA TKT TPI1 PRKAA1 CARS1 SAMHD1 NCR3 CD5L HNRNPK PROS1 RNF213 EHD3 GDI1 PPID NRAS SYNCRIP PSMD7 FYB1 GNB4 HK1 GART PSMC1 PLEK GP1BA NPM1 GIT2 TMC8 SLAMF1 EEF1A1 SERPINC1 GRN MCM3 ACADVL ACTR3 PSMA1 GSTO1 PGD WARS1 ARHGEF6 DHX9 BLVRA ARHGDIB FUBP1 CNN2 ARHGAP25 PFN1 ARRDC1 FGB PEPD COPE CTSB F13A1 MYG1 CAMP GSTK1 MANF OLA1 FBN1 ALDH16A1 RDX F9 APOA2 HPR PI16 PSTPIP2 MDH2 RUVBL2 NOTCH2 COL6A1 ERAP1 RAB1A PTPN7 SF3B1 HSD17B4 SERPINF2 ETHE1 IQGAP1 PHB2 CDH5 COASY AP2A2 ANO6 ERH RAD23B SPP2 PSMA6 LDLR PRKDC PHB1 C1RL CSF1 AIP STRAP COPA RPL36 DDB1 APMAP PSMC4 HYOU1 NANS IL16 HSPA4 ITGB7 APOC2 CBR1 CSK TNFSF10 RTCB PSMD1 FKBP4 MVP LMNA RAB5C AP1G1 SCAMP3 GBP1 MDH1 PZP RELN FAH RAB5B SLC7A1 EIF5B RARS1 PPP6C ARPC5L ATP5F1C ATP1A1 RP2 C1S ARPC1A HNRNPD FLOT1 SNX6 MYO18A UBE2NL WDR44 VCAN ACAT2 CDHR5 RPS5 RPS3A APEH PDCD1LG2 HMGB1 RANGAP1 DDX6 SEPTIN11 SLC1A4 PSMD6 PLG HGFAC RGS10 HGS RACK1 ITIH1 PTPRG APOD DBI MRC2 PSMB3 IDH2 SSB PGP RPS2 C1R NIBAN1 EIF3L RCC2 ENPEP SLC30A1 TARS1 GSR CMTM6 SLC25A6 CD70 NPTN ME2 CORO1A RPS27L ECHDC1 RPS16 GRB2 RAP2B PTBP1 SCAMP2 CASP4 GSK3A ENTPD1 EPB41L2 CD14 ABI3 FIBP SQOR LAP3 LMAN2 RPSA EWSR1 LTF CYRIB DNAJB11 COMP EIF4H SLC16A3 NUCB2 GIMAP5 TBCB CNBP PACSIN2 NME2 ITGA2B MYO1E PECAM1 PLCG2 CA3 RAB8B TALDO1 ADGRG6 HPX NAMPT NACA EVL SPPL2A CTSD DCXR ACTB TPM4 IL2RG CPN1 NCAM1 MYO1F GHR OGA ITGA4 JAK3 GLRX AFM EIF3A MAN1A1 EHD1 PDCD10 QARS1 EXTL2 ANXA5 C4BPB SNRPA1 ABI3BP SRM VARS1 RGS19 FUCA2 DDX39A HDAC1 PSMA3 PCNA ANXA4 TOP1 OSTF1 NHERF1 RAB7A CCT5 TOP2A NIT2 HNRNPF SELPLG GARS1 KARS1 TAOK3 STX7 SERPINA3 ECH1 CHMP4B ZAP70 DTX3L SNTB1 EPRS1 RAB1B SERPINF1 FUCA1 RPA1 TRAPPC3 RCSD1 PNP PDCD6 DPYSL2 CFAP20 IGFBP3 OAS3 TMEM33 TIMP1 HEG1 CDC37 NDRG3 WASF2 PYGB PRKAR1A PHGDH PRKAR2A SRP68 VPS28 HLA-DRA LAIR1 P4HB ACE ICAM1 ERP29 C4B CCT7 PSMB2 RPS6 UMPS CD8A EVI2B LCK RPL13 LTA4H RUVBL1 P2RX4 ERO1A ARPC5 SRSF1 IRGQ RBBP4 PRG4 IMMT H1-5 LGALS3BP CD82 VASN FBL PAFAH1B2 ITGB2 BCHE NCKAP1L CD58 ATP1B3 PSMA4 STOML2 TUBA4A ATIC GPX3 DDX17 ORM1 GRHPR ERP44 RAP1GDS1 ALDOB JCHAIN FLNA PITPNB CD81 ETFB MCM5 GGH MTAP HLA-DPB1 PACS1 HEBP1 TUFM PON1 RAB11B KCNAB2 ABI1 GLG1 WIPF1 CTSC HINT1 CYFIP1 SLC3A2 GMPS HSP90B1 COX7A2 COPS4 TMED10 PREP B4GALT1 IMPA1 CPNE1 TSTD1 NSDHL TF BLVRB RPL4 GMPPB PRPF8 ITGAX SLC4A2 STX4 SWAP70 ABRACL DYNLL1 PLA2G15 SNX17 ALCAM MACROH2A1 PTPN11 PSAT1 TAGLN2 OXSR1 RBP4 CAST GNG2 EML4 TCP1 GNS HCFC1 LRRC59 RPS21 RPL8 ADA CD48 ANP32B PPIA IFITM1 CPN2 APOM MATR3 LRRC47 VPS25 AFAP1L2 SH3BGRL3 EIF4G1 MSN GNB1 EIF4A3 TFRC CD59 SERPINA7 STK24 DDX19A GSPT1 GLRX3 RPL28 APOC4 M6PR HCLS1 CAPZA1 RALY HFE PPP1R18 GPX1 KRAS CLTB PRDX6 SLC2A3 TPT1 AP2A1 U2AF2 DIAPH1 YBX1 ACTN1 FAS FARSB PBDC1 HNRNPH3 CHP1 DSTN HNRNPDL PRG2 ARF6 GZMB H1-3 APOA4 YWHAQ PSMA7 HADH INPP4A DPP4 VDAC1 RAB5A RPL5 PTBP3 KRT1 TGFBI IST1 PCBP1 LNPEP SLC39A14 ARL3 RPL24 EIF4A1 C8A PTPN1 HNRNPL MAP1S RAB18 FN3KRP SARS1 DHX15 MTPN FGA ARHGEF1 ADAM10 GMIP GLIPR2 B2M CRTAC1 C1QA CSE1L LILRB1 CCT6A SNRPD1 BZW1 DDX21 APOBEC3G AHSG PLP2 GOT2 STAT5B GPNMB PSMD5 CDH13 TMX1 RAP1B SERPINB1 ANXA7 GALE LAMB1 CD9 LILRA3 S100A4 YWHAH EIF3E CCR1 COL6A3 HNRNPH1 FABP5 EIF4B LAG3 NPC2 LAPTM5 SEC13 APOC1 PSMB9 PTPRC ZC3HAV1 SNRPD3 SSBP1 RNH1 IFI16 UBE2N DARS1 PSMD12 APBB1IP HNRNPA1 PRKCH CD44 PCSK9 HP PGM1 RPL18 SMARCA4 SLK PLEC H1-4 CAD LCAT RAB10 TMC6 AHNAK PARK7 CASP3 IMPDH2 ARHGAP17 SERPINA6 UBE2L3 MST1 SEPTIN1 SOD1 PDCD5 SELENOP CNDP1 APOB IQGAP2 SYNE1 CDH1 RPS18 HBD LBP PPA1 CKAP5 SERPIND1 ELAVL1 MRTO4 YARS1 RPL34 PPP1CA ARHGAP1 NDRG1 ITGA5 C5 APOC3 GIMAP4 COTL1 TUBG1 ZYX PSMC2 ITIH4 CAPG RPL11 H4C1 NUTF2 CAPNS1 CPQ UBE2M HLA-A RPS17 CD47 ECI1 RPL6 PRKCQ C16orf54 TNXB RAB2A PCYOX1 TUBB PDIA3 CST3 LYN PFKL RAB43 RAB6A TPP1 PABPC1 PEF1 FAM3C RPS6KA1 ANXA6 SH2D1A ACAA2 GZMK PNPLA8 GLO1 PTGES3 CELF2 LYVE1 ADIPOQ CETP ANP32E ENO2 PSMC3 ILF2 ICOSLG GNLY SEPTIN6 FARSA HLA-E UMOD AK1 RPS12 RBMX THBS1 MANBA RPL10 USO1 PSMD11 RPLP2 ATRN GAPDH CSTB PPM1A JAK1 ACTR1A STRN NOTCH1 RPS11 HLA-F CAPZA2 PLA2G7 EEA1 SNRPD2 MAGOHB F12 CFL1 PODXL TYMP LANCL1 PIGR SPN APOE VSIR EIF3D PSMA5 CRISP3 PROZ LCP2 CFHR4 PGLS PLTP ALDH9A1 BPNT1 RPS8 SUB1 PSMD13 IL21 SEC23B GSTM2 MAPK1 IDH1 MT1X CD151 TSG101 SLC2A1 EIF2S3 UQCRC1 ALB SVEP1 QSOX1 CAPN2 ECM1 STK38 CD55 BIN2 ANXA2 PSMA2 CIB1 COPB1 ICAM3 CCT4 CP NEK7 FASN CRKL XRCC6 CTBS RPL7A ARHGAP18 NAXE UNC13D LSM8 VCL SNAP23 SERPINB9 CA1 CD69 KLKB1 SSC5D EIF5 TOR1AIP1 ATP5F1B PVR MAPK3 ACP1 STMN1 USP5 FCER1G SPTAN1 PSMC5 STK4 ANTXR2 MB MAT2B LSM3 EFTUD2 CLIC1 PLAA ORM2 HNRNPM RHOG DOCK10 CPOX MBNL1 APCS SFT2D2 IGLL5 SERPINA1 RHOF PFKP VIM PSMD4 NAPA FLII SERPINA4 C8G TMSB4X SUPT16H LTB RPL15 MYO1G RPL38 FETUB TWF2 TAF15 RCC1 MARS1 ARF5 LCP1 ADSL NUCB1 FMC1 MARCKSL1 STIP1 HSPH1 PRKCB PGAM1 STXBP3 DYNC1H1 HSPA8 CA2 CLIP1 DOCK2 XRCC5 CLU FGG AHCYL1 CAPZB TRIM28 FBLN1 SEPTIN2 PARP4 WDR1 SRP72 RPLP0 SNX2 RPL18A ILF3 GPSM3 RHOC C1QC RPL30 DDX5 MAP4K4 CXorf38 SF3B2 SEC31A MCAM CTSZ CS COX4I1 TPD52L2 NSF RDH11 DOK2 TBCA PSME2 UBE2I LRG1 RNF149 SH3KBP1 GUK1 SRI ADH5 APOF PRF1 NARS1 MTHFD1 CNDP2 DTYMK PPIL1 DDX39B CCL5 SEMA4B RPN1 PPP3CA ATP2B1 VAV1 CRTAM CPNE3 MYH9 C6 RAN AKR7A2 EEF2 SYK RALA SRSF3 GRK6 ARPC2 PRCP APOH RPS19 NAGK RPL23A CD2AP GLOD4 EIF2B1 NUDT5 NEDD8 BPGM IGF2R RPL13A HSPG2 RPL32 C3 PROC SFPQ CORO7 ITGA2 PI4K2A RPL26 PREX1 PRDX5 GYG1 PLXNB1 QDPR MYL6 SEC23A VNN1 NAP1L4 CACNG6 TGFB1 CD2 RFTN1 ARPC4 HRG PSAP VAMP8 OAF DNM1L DLST PSMD14 SRGN APOA1 NIF3L1 AMBP GNAI2 ACOT7 RABIF FSCN1 NOP56 SHMT2 PSMB4 HSP90AA1 XPNPEP1 MBL2 ARL2 VPS26A SERPINA10 ATP6V1B2 RPS13 NAGLU RNPEP UGP2 TNC PTPRCAP TSPAN14 GGT1 YWHAG EIF3B ATP2A2 AP2M1 UGGT1 ADGRE5 SEPTIN9 HLA-C ISOC1 DCTN3 STK26 PCMT1 DDT GFPT1 PGM2 BCAP31 MMP25 ACAP1 GNAS RAP1A FDPS CKM RPL17 H2AC7 ARHGAP45 CD247 RPL3 PSMB8 PSTPIP1 HNRNPAB LPA ST13 F2 HNRNPU HSP90AB1 FKBP1A GZMH MASP2 ITGB1 BUB3 CLEC3B AKR1A1 RAC2 AP3B1 CACYBP BST1 GPI CFH RANBP1 DUT PSMD2 CFB RPS4X ATP5F1A RHOH PARP1 PSMB6 DIP2B FH MYO1C RPS23 IL1RAP NASP ANPEP C8B CORO1C CALR SMARCD2 SH3BGRL LDHA SEC24D DPP7 CHST11 LRP1 EEF1G CNP GRAP2 KHSRP TXN CCT2 SKP1 HSPE1 HLA-B TPP2 LSP1 NIBAN2 HEXB PRPF19 ARHGDIA PSMD3 AHSA1 C7 AGT AHCY AK2 ITIH2 PDXK LPXN RAC1 NDUFS3 IGFALS HSPA9 TPM1 SAR1A ESYT1 G6PD RPS20 RPL7 PLEKHO2 PRPS1 AKR1B1 DERA RCN1 TXNDC17 HSPD1 FKBP3 PIP4K2A CHL1 CD3E MAPRE1 KIF2A KIF5B RAB8A CCL3 SELENBP1 FRYL C4A COPG1 CHMP2A ATP6V1A GZMA DPEP2 F10 STAT1 GOLGA7 DDX1 NUCLEOLIN LYPLA2 PSMD9 HPRT1 CPB2 FMNL1 TES PAICS FERMT3 TBC1D10C CCS RPS7 HLA-DQB1 SSR4 CASP1 BNC2 SRC CXCR4 FCGR3A COPZ1 MYDGF RTN4RL2 RPL21 EZR CMPK1 RPS15A ABCE1 CD37 GSN EIF2S1 LAMTOR3 UPF1 LMNB1 RSU1 BST2 DECR1 ARHGAP30 PTPRJ CTSS

Column: Table7.xlsx-linear_regression_protein-Unnamed_0; Table8.xlsx-linear_regression_protein-Unnamed_0
Genes (1685): CCT8 TSPAN14 GNB2 OSMR AP2A2 PRKCH LUM MPP1 PSMC4 HLA-DPB1 SMARCA4 NIT2 CFI DTX3L SF3B2 SQOR PON1 CTSB CD59 HSD17B4 ATP1B3 STXBP2 CCT4 RPA3 UMOD ERP29 NUCB1 ATRN PGM1 RPS20 RPS14 ANXA4 MOGS RAB6A MVB12B RPN1 F7 DDX6 RPS7 TBCA MIF AFM EIF3A HGS ECH1 SERPINF2 CNBP G3BP1 STK38 GNAS TOP1 COL6A1 ABI3 TMX3 PROZ UQCRH RFTN1 EHD4 ITIH4 HP CCT5 HSPA9 SRP54 TUBA4A BIN1 RAB18 GHR PTPN11 FCER1G HLA-DPA1 CORO1C BAG6 IL21 RAP1GDS1 ACAT1 PPID RPS21 JAK3 ARHGAP25 SNRPA1 RCC2 RPL32 CALR ACAA2 MCM3 ACTN4 BPIFB1 U2AF2 GOLGA7 PIGR YWHAG DDX5 CORO1A GPR171 ACSL4 GLUD1 AMBP TMC6 LMAN2 EIF4A3 NUTF2 SLC1A5 RPLP0 RPA1 PARVG TMEM33 GRB2 DDX3X CDK6 STOML2 PLTP GCN1 ARHGDIA DECR1 AIP CA1 TFRC PSMD2 RPS27 CFHR4 OAS2 EXTL2 PSMD7 CORO7 PDHB PILRA PSAP PSMB9 CRTAC1 MMP25 AKR1A1 CYFIP2 ATP5MG PDCD6IP CDC42SE1 EIF5A PTGES3 VPS28 PPIA C8A PTGDS LTA4H FCN2 IMPDH2 DCTN3 PAG1 MDH2 SEPTIN2 XRCC6 VASN ITGAX PRKDC ABR DDX1 AHSA1 PCYT1A MAP2K1 PRKCSH PSAT1 LSP1 PRKAG1 USP9X ANXA7 MYH9 TMOD3 ILF2 IFI16 GPLD1 APOB GPX4 PRDX5 APOA4 ATP2A2 KIR2DS2 ADAM8 F11R C1QB GSTP1 PACSIN2 NANS MPDU1 MAP1S CAND1 A2M PTPRG MATR3 TUBA1C ATP5F1C LMNB2 HSPG2 PRDX6 PRDX1 CHST11 GMPPB ARAF BST1 RALA PPP1CA RPL19 C1R CTSW BPNT1 RALY ADA VDAC2 UBA1 TCIRG1 HNRNPAB LANCL1 ECM1 GPSM3 EHD1 STK24 MRTO4 HNRNPC RASAL3 TALDO1 LAIR1 INHBC RPL7 MDH1 SERPIND1 RPL36 DNAJC9 CBR1 CHMP4B C7 C9 ANKRD44 ITM2A ANXA1 AZGP1 MYO1C ANTXR2 BANF1 TMEM123 ADGRE5 PCYOX1 CD226 FLNA TARS1 PTPRC KHSRP NOTCH1 LBP NAGLU APOA1 ITGA11 PTPRA GRHPR ARHGDIB PIK3CD CD99 RGS19 CETP CMPK1 VAMP8 PLAA CASP4 GNB4 FKBP1A PSMD11 RAB1B APOM PSMD5 ST13 KLRK1 RPS9 RPL23 PRPSAP2 CTSZ APOC1 TBC1D10B LRRC47 HLA-F RPS3A ERBIN CIB1 AP2M1 SF3B3 PURA BSG DNAJB11 PRDX2 HYOU1 SYTL1 NHERF1 PSMC5 PSMC2 PDXK CRYZ PSMB6 OLA1 CCT7 ADAM10 M6PR ARRDC1 EML2 NAPG MCAM DPYSL2 LAMC1 PYGB GSTO1 SFXN1 PTK2B GNB1 SLAMF6 TNXB DIAPH1 BCHE PLEK CA2 EPB41L2 ICAM3 XPO7 EEF1A1 APOBEC3G SF3B1 CDC5L USP14 KLRD1 F9 LSM8 CANX BLVRB STUB1 GFPT1 MYO1F RPL21 THBS1 TRIM21 CHL1 TXNL1 HBD HNRNPDL ITGB1 UFC1 LCK CRISP3 SPPL2A UBE2V1 ITIH2 CLEC2B CHMP4A TAF15 GMIP CSK HNRNPA3 FN1 CFAP20 PTGFRN XPO1 EPRS1 KIF5B MT1X EEF1G SSBP1 JCHAIN H1-5 PRG4 RPS25 GLRX3 CPD C1QC CD8A SLC25A6 ECI1 DDX39B PTPRJ APOC4 EVL SYK FMNL1 NONO HNRNPH1 KRAS UBE2NL MST1 SOD1 CD3G CD55 DOCK2 MSN F10 ERP44 HEBP1 SERPINF1 SLC30A1 PRKCQ NID1 NIF3L1 SEC22B ANXA6 PPP1R7 GANAB C4BPB SUCLA2 TRAPPC6B SUPT16H ACADVL CKM QSOX1 ATP2B1 MASP2 SDHA PNPLA8 CHMP2A PHB2 COASY BUB3 NAA15 AK4 CST3 IPO5 YWHAB TKT GRN SSB C16orf54 CACNG6 SND1 CFB EFR3A PCMT1 ERAP1 PIP4K2A PTPRCAP HSPA5 ELMO1 GNAI2 DDX39A HEXB TOP2B YBX1 YWHAQ PRKACA ALB HPX HARS1 GMPS EIF3G SNX17 SUB1 DNAJA2 SEC23A XPNPEP1 DOCK10 KNG1 APOH FMC1 TNPO1 RPL23A GSTM2 TMED9 EEA1 BTD RPL18A DPP9 TPM1 PDCD1LG2 ROBO4 CPN2 CAT TMED5 HCFC1 ADH5 VCP AHSG NAGK IFITM1 CHMP1A PSMD4 HNRNPA2B1 SERPINA4 STK4 EEF1D LCP1 RAB8B ATP5F1B ITGB3 VIM ABCF1 UBR4 FN3KRP FBN1 PTPN1 FYB1 ITIH1 ADAMTS13 RELN EGFR FASN MYO1G C4BPA RSU1 FLOT2 F5 ITGB7 PRKAR1A EIF3D DCTPP1 B4GALT1 RCN1 GNPDA1 ERO1A LILRB1 COX7A2 VPS25 GFUS MUC2 SEC23B NEO1 TOP2A LAG3 PNP RTCB RAB22A TNFRSF18 ATP6V0D1 APCS TUBB INPP5D CFHR2 COL1A1 SNRPD2 IGLL5 HP1BP3 ENO2 GSK3A ATIC OXSR1 RPL34 UQCRC2 DDB1 ARHGEF1 ICOS LTB KRT1 PSMA2 PHB1 PAICS IST1 EIF3F MYL6 ARL6IP5 SEPTIN11 DTYMK VPS4B HINT1 EEF2 GUSB PREX1 IDH1 RPL13A PRCP RAN ARF4 ENPEP STK26 OTUB1 KIF2A TAGLN2 GNG5 RAB14 SNX1 PPP1R12A DEF6 HEXA FLOT1 AP2A1 FARSB PPIB VPS45 TRIM25 RPL28 CCL5 RCSD1 RAB3D RPL36AL NAMPT NSF APRT EIF3B HLA-E RPS18 PARK7 SEC24D MARCKSL1 HVCN1 RPS12 MYO9B SLC7A5 COPA APBB1IP PLD3 HNRNPA0 PPA1 PODXL EIF4A1 LILRA3 IL16 FNBP1 TXNDC12 LSR VTN PCNA PRPS1 PPCS PKN1 PGAM5 RPL14 FDPS H2AC7 SLK ERH ACTR2 DIP2B CPQ NDUFS1 ANP32B STRAP TRPM2 PSMA4 LAMB1 THBS4 PGAM1 PSTPIP2 MCM6 ARF5 SPN ENTPD1 ORM1 TMC8 COTL1 PDCD10 DHX9 SVIP FUCA2 UQCRC1 RTCA PLXNB2 ACE MAN1A1 LAMP1 RPS13 RHOF DPP3 NOTCH2 ACAP1 CNP NSDHL MYDGF DHX15 RP2 RPL35A TNC CFL1 HNRNPL RPL27A P2RX4 VBP1 PSMA3 SERPINB9 SRI TGFBR2 DDX17 RPL22 TPD52L2 SERPINA1 STAT1 CSF1 PRKCB TIMP1 C1RL PPP3R1 TTR FAH ISLR INPP4A ARCN1 DUT COX4I1 RPL31 HK1 SERPING1 DYNC1H1 CNN2 KPNB1 STK10 SLC2A3 SLC7A1 LAT2 ACAT2 GZMH MICAL1 FH EVI2B PPP3CA BNC2 SEPTIN7 RRAS2 TPI1 MYO1E LAMTOR3 C6 RHOA POTEJ FKBP4 CD151 SCP2 GSR RPL3 GRPEL1 APOC2 HSP90AA1 DYNLL1 ROCK1 CPOX RPS4X BLVRA STX4 SEC31A RNPEP HBG1 LAP3 FIBP DKC1 RABGGTA ARHGAP9 SSR4 IL17RA GPI OSTF1 STIP1 TAP1 HNRNPF EIF3E COL6A3 TPP1 CCT6A CCL3 ANGPTL8 FAM120A RAP1A CLIP1 PCBP1 BST2 ABCE1 GYG1 PSTPIP1 PSMD12 BRK1 WIPF1 USP5 SPP2 MPO CFH RAB1A GPX3 VSIR ACO2 PDCD6 RARS1 NUMA1 EIF4A2 HADHB HLA-DQB1 C1QBP TYMP RALGAPB NARS1 SERPINA6 F2 RAB5A ALDH9A1 ARHGAP15 ADSS2 PFAS FGB HSPB1 GMPPA SRSF1 PVR UMPS COPE SAR1A FKBP3 PREP CAPN2 GIT2 TMSB4X SHMT2 RNF213 HSP90AB1 ALCAM CD101 GGH KRT10 B2M PSMB2 MTAP IMPA1 ICOSLG RPS5 PEAR1 IARS1 GP1BA GLS PZP DLST ARHGAP1 SYNE1 UGGT1 ITIH3 BACC1 SAA1 TWF2 RHOH EIF4H RAD23B VPS33A ILF3 PDCD5 FLII RAB5B PSMG1 GALE CFP PSMD6 FARSA GRK2 LMAN1 PLXDC2 NSFL1C ANXA5 C2 ANP32A ITGA1 NFKB2 AXL APOD EIF3L SH2D1A FGA NEDD8 LRP1 EIF2S1 CD3E SARS1 SERPINA7 H1-4 OGDH C3 ALDOB VAMP5 SDC4 ARPC4 CTBS HSP90B1 STXBP3 SLC4A7 RPL10 HNRNPA1 ACOT7 GBP5 CTSS COPS4 CASP1 RPL4 CHP1 PSMA6 RPS27A CCS TNFSF10 IDH3A S100A4 RPS24 RIN3 MAGOHB CNDP1 PSMA1 HNRNPR TXNDC5 ABI1 NUCLEOLIN PRDX3 GNPDA2 ACP1 HNRNPD ACTB PGK1 SCRIB PTBP3 JAK1 RBMX SACM1L HSPA8 PEPD RPL37A ARPC3 EPS15L1 GDI1 OAF IGFBP3 CDHR2 MANBA CCDC88B SNX2 NAPA PPP6C RPL38 COPZ1 NAXE PSME2 AK1 H4C1 YARS1 PITPNB FERMT3 GSDMD CXCR4 NUDT5 SLC39A14 PLA2G7 ENG CCT2 MX1 EIF2A EFEMP1 RPL29 ADAM19 UBE2M OGN EIF5 BCAP31 APOF YWHAE TES VAMP2 C8G PBDC1 C8B SFPQ IGF2R PRF1 SERPINA11 ABHD14B RPL5 RPL27 RPLP2 SLC2A1 CTPS1 MAN2B1 CTSD HBB SNX6 RAC2 NEK7 RPS19 EIF3K SAMHD1 SLC16A3 EML4 VCAN NRAS COPB1 ATP1A1 MVP GOT2 USO1 FSCN1 CAPNS1 ACADM PFKP NAP1L4 PAFAH1B2 RAB43 AIMP2 BIN2 SH3BGRL RPS2 EFHD2 ARL8A IGFALS SNTB1 UBE2N SMC4 ISOC1 UBE2L3 SEPTIN6 TRIR C1QA BZW1 RBM14 ARHGAP17 SRRT HSPD1 RAB27B AP2B1 ANPEP SUMO1 FAM3C SEPTIN1 ORM2 ARPC2 APOC3 AFAP1L2 PPP1CC GGT1 ANO6 AP1G1 ALDOA PFDN1 HSPE1 RAB8A PRPF19 CD47 CLIC1 FRYL GLRX TBCB ACY1 CLIC3 CYRIB EZR STAT5B HLA-DRB5 WARS1 DDT AGT XPNPEP2 PLEC HBA1 CLASP2 DDX46 NIT1 GPX1 PSMB4 APMAP TPT1 RDH11 ETHE1 PLA2G15 ARPC5 CD38 DAG1 GLIPR1 SORL1 RPS23 RHOG TRPV2 SEPTIN9 STOM GSPT1 ACLY PARP1 NIBAN2 PGD CP ARL3 CYFIP1 TPM4 SELENBP1 CMTM6 GARS1 CEMIP2 ITGA2B GZMA DYNC1I2 FETUB MYO5A AP2S1 ARF6 AHNAK PSMD3 PDIA6 LMNB1 PTPN6 SNRPD1 RAB11B SKP1 ZAP70 IGFLR1 CFD CAST MAPK1 HNRNPK C4A IMMT ALDOC TF PAFAH1B3 GNLY TIPRL SCAMP2 RPL8 GNAI3 MAPRE1 NPTN TRIM28 IL6ST IPO7 TGFBI MYG1 SPTAN1 CLEC3B CD244 SSC5D CAPZA1 SUMF2 AKR7A2 PACS1 ANXA11 F11 SNRNP200 SHBG GAPDH PSMA5 MMRN2 WAS MYO18A RNF149 GRK6 CD9 HADH CA3 ATP5F1A ARHGAP45 HLA-B TBC1D10C C4B ACTN1 SMPDL3A KARS1 DBI EIF4G1 PA2G4 PPM1A HNRNPU A1BG SFT2D2 RPL13 CSNK2A2 RPL30 CD70 DOCK11 C5 GRAP2 PRKAR2A HNRNPM GSN ITGA6 FCGR3A MARS1 SRC PSD4 MACROH2A1 PTBP1 ABCC1 PFKL PABPC1 CD2 CLIC4 ARHGEF6 AOC3 WDR82 SAA4 MGAT1 PDIA4 SRGN VAT1 STX11 UNC13D RPS3 ARSB STRN KLRC1 AK2 ETFB NOTCH3 LDLR C1S HPR DNAJA1 PI4KA GART HLA-DRB1 VNN1 VASP CAPG F13B EEF1B2 PLG NOP56 CFHR1 AARS1 CYTH1 OGA SRSF3 SELENOP KLKB1 EFTUD2 IDH2 RPS28 DOCK8 SRGAP2 NDRG3 NEK9 GDI2 FCN3 CXorf38 CARS1 RAP1B ANXA2 NCKAP1L CASP7 IQGAP2 CPN1 ADSL HNRNPH3 PPP1R16B CAPZA2 HSD17B10 DIP2A CCT3 TBC1D10A SASH3 LASP1 MRC1 ITGA2 FCGBP GET3 HFE CDH5 TSTD1 SRP72 GPS1 NIBAN1 SEMA4B CAPN1 RGS3 HADHA PTPN7 DSTN HGFAC AP3B1 DNM1L ITGB2 LCAT AP1G2 YWHAH APOA5 APOL1 CD247 QDPR ZYX SERPINA3 MTPN UBA6 VDAC1 RAB10 NASP ATP5PB CPNE3 RABIF NUCB2 IL2RB LPA PROS1 SEC13 CD58 RAC1 CPB2 ESYT1 EIF3H ADGRG5 SERPINB8 LYN SLC4A2 S100A11 PKM GPRIN3 SERPINC1 VWF WDR1 MERTK AHCYL1 CAMP CLU PGLYRP2 SH3KBP1 MFGE8 PFN1 EIF4B PROCR RECQL NPLOC4 OXCT1 LDHB TUBG1 PSMD1 LMNA SH3BGRL3 MRC2 PLXNA1 IL1RAP ACTR1A GPNMB MTM1 EHD3 MCM5 ME2 RACK1 TMED10 GP5 RPS15 DERA DDX18 MTHFD1 LTF PGM2 NCAM1 RO60 SRM ATP6V1E1 GC RUVBL2 RPL24 PLP2 KCNAB2 ATP6V1B2 DPP4 SEC61B PSMD13 SNX3 RDX EIF5B GOLM1 PHPT1 TRAPPC4 DBN1 ZDHHC20 H1-3 MAT2B PROC CD14 LAMA2 RPS6KA1 COX5B PSMA7 PECAM1 ARPC1B COX6C FABP5 NFKB1 AP1B1 MASP1 SLC1A4 CLTA MCM7 CLTC ABRACL UGP2 RPS11 CD163 G6PD DDX21 LRRC57 LNPEP SLC3A2 GLIPR2 GLO1 CTSC F12 RAB27A ITGA4 NPM1 RAB35 CSE1L SNAP23 TOR1AIP1 RTN4RL2 LYVE1 KIT PSME1 WDR44 PTPA BLMH CD48 CPNE1 PARP4 TXN ATP8B4 ACTA2 SELPLG IGSF8 LAMTOR1 HRG CNDP2 GZMB ALDH16A1 EPB41 SIRPB1 TPP2 MANF LAPTM5 UBE2I PAFAH1B1 RPS6 PSMC3 ACTR3 VPS26A AKR1B1 DCTN1 SVEP1 PSMD14 CCAR2 UTRN SERPINB1 COPB2 PEF1 SEC24C GNA15 ANP32E CELF2 LRRC59 BPGM APOE DCTN2 PRTN3 CAP1 CMC2 AHCY RUVBL1 NUDC CD37 SYNCRIP CDH1 NAGA PGLS RBP4 GLG1 LYPLA2 FUCA1 PGP FAS HLA-DRA STMN1 FUBP1 FBXO6 RAP2B SERPINA10 COPS8 F13A1 XRCC5 COMP SMARCD2 GIMAP4 RPS27L COLGALT1 RPL12 INS MBNL1 ITGAM IFI35 ERI1 PRKAA1 MB QARS1 SELL STAT3 DBH ELAVL1 PEBP1 VPS35 DPP7 PI4K2A MAPK3 MAPK14 ARPC5L RPL11 LGALS3BP H1-2 IDI1 DCXR LGALS1 PPP2R1A ARHGAP18 SLAMF1 DCK ALPL NPC2 NCR3 HSPA4 ITGA5 MAP4K4 PBXIP1 ECHDC1 GIMAP5 RPS10 ERMP1 HMGB2 IL2RG HMGB1 ATP2B4 IRGQ GYS1 TSG101 ADH1B SCAMP3 RPL17 RCC1 MAT2A PSMB10 NDRG1 RANBP1 FGG SNAPIN CDHR5 RGS10 VARS1 RHOC TMX1 RAB21 RACGAP1 ASAH1 PPP1R18 GSTK1 RNH1 CACNA2D1 PSMB8 CCR1 RAB4B RPS17 CYCS DDX19A IL1R2 OAS3 PSMB3 EWSR1 RPS15A SDCBP CACYBP LRG1 TCP1 ARL2 CD69 AP1M1 TGFB1 RPSA NACA RPL18 CS CD5L CDC37 PRG2 TLN1 TXNDC17 SRP9 NDUFA5 VTA1 VCL PAK2 CD46 TMSB10 GALM YWHAZ SRP68 ACAP2 MBL2 CAD SWAP70 GNA13 RBBP4 PLEKHO2 RPS8 HDAC1 PYCARD CDH13 ADGRG6 CLTB RAB7A HCLS1 TAOK3 CD44 ACOT13 RPL6 VAV1 RPL26 PMVK ILK CD2AP CRTAM HEG1 PDXP RAB2A PLCG2 GBP1 ABI3BP HPRT1 EIF2B1 LIMA1 LDHA RPS16 ADIPOQ PDGFRB IQGAP1 PPIL1 HSPH1 CASP3 HABP2 OSCAR ATP5PD SMC1A PSMD9 ATP6V1A WASF2 SF3A1 RAB5C LIMS1 GNS EIF3I CD82 FBL ICAM1 P4HB PHGDH GUK1 LCP2 DLD UFL1 COLEC10 RANGAP1 PI16 MEGF8 APOA2 COPG1 TUFM GZMK APEH ARL6IP1 PSMC1 ARPC1A NME2 RPL10A PDIA3 PCSK9 ENOPH1 ATP5PO DARS1 SNX18 ZC3HAV1 CKAP5 PLXNB1 LSM3 CSTB CRKL EIF2S3 DPEP2 CD81 TRAPPC3 GNG2 UPF1 STX7 SAP18 LPXN RPL15 ARHGAP30 HLA-C SNRPD3 HLA-A FBLN1 TNIP1 PRPF8 EHBP1L1 CAPZB TRADD RPL7A TOLLIP GLOD4 NDUFS3 DOK2 GNAQ PSMC6
